Paper: PMC7705461
Gene lists read by software from the paper's tables and supplementary files (Rummagene). Names were converted to human gene symbols, whatever the organism studied; row order is not kept.

Column: WJSC-12-1377.nxml--Unnamed_0
Caption: the MSCs increased regardless of the effectiveness of the samples in GVHD prevention (Table **3**)  Changes in the mean fluorescence intensity of surface multipotent mesenchymal stromal cell antigens during co-cultivation with peripheral blood mononuclear cells expressed as the fold change relative to multipotent mesenchymal stromal cells cultured without peripheral blood mononuclear cellsGroup of MSC samplesHLA-ABCCD90HLA-DRCD105CD146CD54CD274CD73
Genes (5): CD274 ICAM1 MCAM NT5E THY1
